Gene lists read by software from the paper's tables and supplementary files (Rummagene). Names were converted to human gene symbols, whatever the organism studied; row order is not kept.

Genes (9): IRF1, IRF2, IRF3, IRF4, IRF5, IRF6, IRF7, IRF8, IRF9
Column: fcvm-12-1606034.nxml-Table_1-IRFs_member

Genes (6): CCL19, IRF1, IRF5, IRF8, METTL3, NOS2
Column: fcvm-12-1606034.nxml-Table_3-IRFs

Paper: PMC12443685
